Paper: PMC10746608 (part 13 of 37)
Source: Rummagene, which extracts columns of genes from supplementary tables. Genes are given as human symbols even where the study used another organism, and not in the table's order.

Column: 427_2023_709_MOESM4_ESM.xlsx-MITF_Targets_enrichment-Unnamed_50
Caption: goal, we first performed enrichment analyses on the lists of the known targets of **4**  Supplemental data file 4. GO analyses of TFs KLF4, MITF, NR3C1, and SOX2. (XLSX 2673 kb)
Genes (59): ABCB6, ABR, AGO3, AGPAT4, AHNAK, ANKH, ARF4, ARHGAP15, ARHGAP28, ASAP2, BCL2L1, CALM1, CDKN1A, DENND4A, DVL3, DYNC1H1, E2F1, E2F5, GDNF, GJB1, GSK3B, HELZ2, HYOU1, IGF2R, IQSEC1, JUND, KLF7, LAMTOR2, MAPK1, MAPK12, MECOM, NABP1, NFATC1, NOXO1, NR4A1, NRBF2, NTRK2, NUP85, PGRMC2, PLCG1, PLD1, PLXNA1, PSAP, PTDSS2, PTPRN2, PXN, RAB5A, RHEB, RICTOR, SLC17A5, SP1, ST3GAL5, STAM, STAT5A, STUB1, SYT8, TGFB2, TP53INP2, VANGL1

Column: 427_2023_709_MOESM4_ESM.xlsx-MITF_Targets_enrichment-Unnamed_51
Caption: goal, we first performed enrichment analyses on the lists of the known targets of **4**  Supplemental data file 4. GO analyses of TFs KLF4, MITF, NR3C1, and SOX2. (XLSX 2673 kb)
Genes (56): ADRM1, AGPAT2, AHI1, ANLN, ARF4, ARHGAP17, ATP6V1H, BCAR1, BMPR1B, CALR, CAMK4, CAV1, CDKN1A, CTBP1, CYCS, DAB2, DOCK4, EMC3, FGD4, GDNF, HELZ2, HEY1, HIP1, HPS1, HTRA1, ID2, IGF2R, IQGAP3, JAG1, JUND, KLF5, LAMTOR1, MAPK1, MAPK13, MAPK3, MYO9B, NUP85, PIP5K1B, PLCG1, PLD1, PMAIP1, PRDX1, PRKAR2B, RALGDS, RHEB, RICTOR, ROCK2, SLC17A5, SSBP1, ST13, STAT1, TCF4, TF, TNFSF4, UGCG, VANGL1

Column: 427_2023_709_MOESM4_ESM.xlsx-MITF_Targets_enrichment-Unnamed_52
Caption: goal, we first performed enrichment analyses on the lists of the known targets of **4**  Supplemental data file 4. GO analyses of TFs KLF4, MITF, NR3C1, and SOX2. (XLSX 2673 kb)
Genes (52): ANLN, ARHGAP26, ATP6V0A4, ATP6V1H, CALM1, CASP10, CAV1, CDKN1B, CHMP2B, DAB2, DCTN4, E2F3, EIF3A, FNIP1, FYN, GJB2, GRIN2C, HMGCL, HMOX1, HNRNPAB, HNRNPF, ID1, ID2, ITGB5, LAMTOR3, LAMTOR4, MAPKAP1, MEF2D, NBEA, NFKBIA, NRBF2, NTRK3, NUP88, PIK3R2, PLCG1, PLCXD3, PLD3, PRDX1, PRKCZ, PTDSS1, RAB3IP, RALGDS, RHOBTB1, SH3KBP1, SLC35E1, SMAD3, SP1, SPRY2, STAT3, STOM, TGFB2, TRIM33

Column: 427_2023_709_MOESM4_ESM.xlsx-MITF_Targets_enrichment-Unnamed_53
Caption: goal, we first performed enrichment analyses on the lists of the known targets of **4**  Supplemental data file 4. GO analyses of TFs KLF4, MITF, NR3C1, and SOX2. (XLSX 2673 kb)
Genes (53): AGO4, AGPAT3, APOD, ARF4, ARHGAP15, ARHGAP25, ARHGAP8, ARPC1B, ARSG, ATG7, ATP6V0A4, ATP6V1D, BAIAP2, CALM1, CDC16, CLK1, DENND1A, EGFR, EIF4G1, EPS15, FADD, FCGR2A, FZD4, GJB1, HMOX1, HPS4, ID2, ID3, LAMTOR3, LDB1, MAP2K5, MAP3K11, NFATC3, PMVK, PUM1, RASGRF2, RIT1, RPN1, RXRA, SCD, SLIT3, SMAD3, SRGAP1, SSR1, ST3GAL6, STAT3, TCF7, TF, TNK2, TOR1AIP1, TXN, UBE2N, UCN2

Column: 427_2023_709_MOESM4_ESM.xlsx-MITF_Targets_enrichment-Unnamed_54
Caption: goal, we first performed enrichment analyses on the lists of the known targets of **4**  Supplemental data file 4. GO analyses of TFs KLF4, MITF, NR3C1, and SOX2. (XLSX 2673 kb)
Genes (47): AGA, AGPAT4, ARHGAP24, ARHGAP8, ARPC3, ARSG, ATP6V0A4, BCAR1, BCL11A, CDKN1B, CHMP2B, CLTC, CYP1A1, EHD1, FNIP2, FOSB, GADD45B, GATA2, GSTT2B, HEY2, HIP1, ID1, IFI44, IQGAP3, LAMTOR5, LEF1, LEP, LIMK2, MAP2K5, MAPK12, MAPK3, MAST4, NUP88, OXCT1, PARD6B, PDGFA, PLCG1, PPFIBP2, PSAP, PUM2, RAB27A, RHEB, RHOBTB2, SNX18, SSR1, TOMM7, YKT6

Column: 427_2023_709_MOESM4_ESM.xlsx-MITF_Targets_enrichment-Unnamed_55
Caption: goal, we first performed enrichment analyses on the lists of the known targets of **4**  Supplemental data file 4. GO analyses of TFs KLF4, MITF, NR3C1, and SOX2. (XLSX 2673 kb)
Genes (52): ABI1, AGA, ARHGAP12, ARHGAP31, ARPC1B, ARSB, ATM, ATP6V1C1, BCL2L1, BID, CDKN1B, COL9A1, COPG1, CTSZ, DAB1, DNAL4, FOXO3, FZD6, GJB2, GRK5, HMOX2, JAK2, LRIG2, MAFB, MAPK13, MAPK4, NEDD4L, NEU1, NEU3, NFATC3, NTRK2, NUP88, PAK4, PKN2, PNPLA3, PPARGC1A, RALGDS, RASGRF1, SH3KBP1, SNAI1, SNAI2, SNX12, ST3GAL1, STAM, STAT3, SYNJ1, TOMM6, TRAPPC9, TRPM7, TXN, UVRAG, WDR1

Column: 427_2023_709_MOESM4_ESM.xlsx-MITF_Targets_enrichment-Unnamed_56
Caption: goal, we first performed enrichment analyses on the lists of the known targets of **4**  Supplemental data file 4. GO analyses of TFs KLF4, MITF, NR3C1, and SOX2. (XLSX 2673 kb)
Genes (49): ABR, ARPC1B, ARPC3, ARSB, ATP6V0A1, BCAP31, BNIP3, CDK5R1, CLTA, CLTC, DENND1A, DLC1, EIF2AK3, EIF4B, ERBB3, FGF14, FGFBP3, GLB1, GNA13, HAO2, HMOX2, ID3, KLC1, LAMTOR2, LARP4, MAPK3, NFATC2, NR4A3, NRP2, PICALM, PIN1, PIP5K1A, PKN1, PPARGC1A, PPARGC1B, PRKCZ, PTDSS2, PTK6, RAB3GAP2, RANBP10, REPS1, SNAI2, SRGAP1, STAT3, STAT5A, TF, TRPM8, WNT4, ZC3HAV1

Column: 427_2023_709_MOESM4_ESM.xlsx-MITF_Targets_enrichment-Unnamed_57
Caption: goal, we first performed enrichment analyses on the lists of the known targets of **4**  Supplemental data file 4. GO analyses of TFs KLF4, MITF, NR3C1, and SOX2. (XLSX 2673 kb)
Genes (44): ABR, ARHGAP1, ARRB1, ARSI, ATP6V0A1, ATP6V1C1, BCAR1, BCL6, CALM1, CD164, CLTC, COPS8, DYNC2LI1, EIF2AK3, ESRRA, FARP1, GBE1, GDNF, GIGYF2, GRK3, GSTM4, HMOX2, ID3, JAK1, JUN, LAMTOR1, LPIN1, MAPK12, MSN, NFATC1, PAICS, PIK3CB, PLXNA4, PRKAG2, RAB5A, SLC5A1, SP1, STAM, STIP1, SYNM, TCF7L2, UGCG, WNT4, ZNF219

Column: 427_2023_709_MOESM4_ESM.xlsx-MITF_Targets_enrichment-Unnamed_58
Caption: goal, we first performed enrichment analyses on the lists of the known targets of **4**  Supplemental data file 4. GO analyses of TFs KLF4, MITF, NR3C1, and SOX2. (XLSX 2673 kb)
Genes (45): AAAS, AATF, ABL2, ACACA, ARHGAP1, ATP6V1C1, BCAR1, CD164, CFLAR, CITED2, COL9A3, CTSZ, CYTH3, DUSP4, ERLIN2, FGD5, FGF13, GIT2, GPR137B, GRK4, ICA1, ID2, IL7R, JAG2, JUN, JUND, LAMTOR4, LPIN2, MAPK13, MAPK3, NFKB1, PI4KA, PIK3IP1, PIP5K1B, PRPF38B, PSMC4, PTDSS1, RPL39L, SORT1, ST3GAL3, STON2, SYNJ1, WASL, WNT4, WWTR1

Column: 427_2023_709_MOESM4_ESM.xlsx-MITF_Targets_enrichment-Unnamed_59
Caption: goal, we first performed enrichment analyses on the lists of the known targets of **4**  Supplemental data file 4. GO analyses of TFs KLF4, MITF, NR3C1, and SOX2. (XLSX 2673 kb)
Genes (45): ACD, ANGPT2, AP2A2, ARSG, CALM1, CDK19, CDK4, CLTA, CYCS, DUSP3, FGFR4, FHL2, FZD4, GNS, GRK7, GSTM4, ID1, IQSEC1, LAMTOR3, LPIN3, M6PR, MAPK12, MAPK3, MKS1, NEU1, NHS, NR4A1, OSBPL11, PAK1, PCSK6, PLXNA1, PRRC2B, PTPN2, QKI, RAB5A, RPL39L, SCUBE2, SORT1, SP1, STARD13, STAT5A, SUV39H1, TRPM3, VMP1, WASL

Column: 427_2023_709_MOESM4_ESM.xlsx-MITF_Targets_enrichment-Unnamed_60
Caption: goal, we first performed enrichment analyses on the lists of the known targets of **4**  Supplemental data file 4. GO analyses of TFs KLF4, MITF, NR3C1, and SOX2. (XLSX 2673 kb)
Genes (42): ABI1, ABL2, ACD, ANAPC11, AP2A2, AP3D1, ARHGAP4, CAV1, CDC16, CDK19, CYTH4, EIF1, FZD7, GK, GPIHBP1, HSPB1, ID3, JUN, LAMTOR5, M6PR, MCU, MVB12B, NFATC4, OSBPL11, PAK4, PICALM, PIGU, PPARGC1A, PRKAG2, PSAP, PTPRK, RAB22A, RCOR1, RHEB, RIT1, SPHK1, SPRY2, SRGAP1, STAT1, STIP1, ZBTB17, ZC3HC1

Column: 427_2023_709_MOESM4_ESM.xlsx-MITF_Targets_enrichment-Unnamed_61
Caption: goal, we first performed enrichment analyses on the lists of the known targets of **4**  Supplemental data file 4. GO analyses of TFs KLF4, MITF, NR3C1, and SOX2. (XLSX 2673 kb)
Genes (41): ADAMTS16, ADM, AP3D1, ARHGAP4, ARSI, ATP6V0A1, BAX, BCL2, CAMK4, CHKB, EEA1, FOSB, FOSL2, GPR31, HIPK2, HMOX2, JUN, LAPTM5, LRRC1, MAP1LC3B, MCAM, MVB12A, MYO9B, NF2, NFYC, NR4A1, NRP2, PHC2, PLTP, PRR5, RRAS, SDCBP, SEMA4A, SLC7A11, SRGAP1, STAT3, STON2, TNK2, TOMM6, UBE2N, WNT7B

Column: 427_2023_709_MOESM4_ESM.xlsx-MITF_Targets_enrichment-Unnamed_62
Caption: goal, we first performed enrichment analyses on the lists of the known targets of **4**  Supplemental data file 4. GO analyses of TFs KLF4, MITF, NR3C1, and SOX2. (XLSX 2673 kb)
Genes (41): ABCA4, ADAMTS14, AKAP12, ARHGAP26, BCL2L1, BCOR, CALM1, CAPZB, CAV1, CYCS, EHD1, EPS15L1, FOSB, FZD6, GSK3B, IKBKB, KIF13B, LAPTM5, LDHA, LRRC1, MAPK13, MCOLN1, NFATC3, PCDH7, PCSK6, PHC2, PIP5K1A, PMM1, PPARGC1B, PPFIBP1, PTPRK, PTPRS, RPL41, SEMA4D, SPRY2, SPTBN1, TGFB2, TXNRD1, VPS11, WASL, YKT6

Column: 427_2023_709_MOESM4_ESM.xlsx-MITF_Targets_enrichment-Unnamed_63
Caption: goal, we first performed enrichment analyses on the lists of the known targets of **4**  Supplemental data file 4. GO analyses of TFs KLF4, MITF, NR3C1, and SOX2. (XLSX 2673 kb)
Genes (37): ABL1, AKAP12, AKAP13, AP2A2, AP3S1, ARHGAP28, ARSB, BAIAP2, BLOC1S6, CDK6, CDKN1A, CHKA, CHMP1B, DNAL4, FOS, HERPUD1, ID3, IGF2R, JAG1, LIMK2, MCOLN1, MLLT10, MYL10, NF1, NFATC2, NR1D1, PDE7A, PIP5K1B, PRPF38B, PTCH1, RAB5A, RHEB, RPL41, SH3KBP1, SLC33A1, ST13, WASF3

Column: 427_2023_709_MOESM4_ESM.xlsx-MITF_Targets_enrichment-Unnamed_64
Caption: goal, we first performed enrichment analyses on the lists of the known targets of **4**  Supplemental data file 4. GO analyses of TFs KLF4, MITF, NR3C1, and SOX2. (XLSX 2673 kb)
Genes (40): ADAMTS3, AGT, AKAP13, ARHGAP24, ARSG, BCAR1, CALM1, CDK4, CDK5R1, CLTC, CSRP2, DUSP8, EIF2AK3, ERLIN1, ESRRA, GNPTG, IGF2R, IGFBP7, KIF1A, LAMTOR2, LARP1, LIMK2, MAP1LC3B, MAPK1, MCF2L, MYO9B, NFATC1, NR1D1, PAK4, PIGU, PSD3, RAB11FIP3, SMAD3, SPRY2, ST13, STARD13, STAT3, TRIM33, TUBA1B, UCK2

Column: 427_2023_709_MOESM4_ESM.xlsx-MITF_Targets_enrichment-Unnamed_65
Caption: goal, we first performed enrichment analyses on the lists of the known targets of **4**  Supplemental data file 4. GO analyses of TFs KLF4, MITF, NR3C1, and SOX2. (XLSX 2673 kb)
Genes (35): ANKRD26, ARHGAP26, ARSB, CDKN1B, CLTA, CTSL, DYNLL1, EIF2AK3, EPS15, FGF13, GADD45B, GLB1, GNG12, GNPTG, ID2, KIF13B, LAMTOR1, LDLRAP1, MED13L, MLST8, MYH11, PDE4B, PDE7A, PRDX6, PTK6, REPS1, RHEB, RNF213, SEMA4C, SLC16A10, SNX9, TUBA1B, VANGL1, WWTR1, XPO1

Column: 427_2023_709_MOESM4_ESM.xlsx-MITF_Targets_enrichment-Unnamed_66
Caption: goal, we first performed enrichment analyses on the lists of the known targets of **4**  Supplemental data file 4. GO analyses of TFs KLF4, MITF, NR3C1, and SOX2. (XLSX 2673 kb)
Genes (37): ACTR3, AP3S1, ARHGAP24, ARHGAP31, ATM, CDK19, CHD4, CHKB, CS, CTSC, DUSP4, DUSP9, ERLIN2, FARP2, FASN, FGFR4, FLNB, FUBP1, FZD4, GLB1, HLCS, JAG1, LAMTOR4, NFATC3, NFKB1, NR1D1, PLCG1, PPT1, PTK6, PTPRJ, RAB11FIP4, SH3PXD2A, STAM, TIMP3, TUBA8, UPP1, XPO1

Column: 427_2023_709_MOESM4_ESM.xlsx-MITF_Targets_enrichment-Unnamed_67
Caption: goal, we first performed enrichment analyses on the lists of the known targets of **4**  Supplemental data file 4. GO analyses of TFs KLF4, MITF, NR3C1, and SOX2. (XLSX 2673 kb)
Genes (34): ARHGAP23, CALM1, CARM1, CHKA, CHKB, CTSC, CYP1A1, DNMBP, DUSP4, DUSP6, FADD, FARP1, FZD7, GIT2, GLUD1, GNG12, HOXC13, HSPA12A, KIF1A, LPIN1, MAP3K11, MAPK12, MCAM, NFATC2, NR1D1, NTHL1, PDCD6IP, PPT1, RAB8B, RIPK1, SH3PXD2A, SYNJ1, TPP1, VAV3

Column: 427_2023_709_MOESM4_ESM.xlsx-MITF_Targets_enrichment-Unnamed_68
Caption: goal, we first performed enrichment analyses on the lists of the known targets of **4**  Supplemental data file 4. GO analyses of TFs KLF4, MITF, NR3C1, and SOX2. (XLSX 2673 kb)
Genes (36): ARAP2, ARHGEF11, ARHGEF39, BCL2L1, BRD2, CD68, CHKA, CP, CYP1A1, DENND2D, DUSP7, FADD, FMNL2, GIT2, HSPA12A, KLF10, LAMTOR3, LDLRAP1, MBOAT1, MCU, NCOA2, NFATC4, NPLOC4, NUP85, PIK3CB, PTPRK, RAB4A, REL, SP1, SSH2, TPP1, UCK2, VANGL1, VAV3, ZBTB16, ZC3H15

Column: 427_2023_709_MOESM4_ESM.xlsx-MITF_Targets_enrichment-Unnamed_69
Caption: goal, we first performed enrichment analyses on the lists of the known targets of **4**  Supplemental data file 4. GO analyses of TFs KLF4, MITF, NR3C1, and SOX2. (XLSX 2673 kb)
Genes (34): ABI1, ADI1, AGO3, ALK, ANLN, ATP6AP1, BMP7, CAV1, CD68, CIDEC, CTSC, DLC1, DUSP3, DYNC1I1, FOXD1, GPD1L, ID3, JAG1, JUN, LPIN2, MAPK13, NCOA2, NPLOC4, PRKAR2B, PSMA1, PTCH1, RAD9A, RPTOR, SEC13, SHB, SLC10A1, SYNJ2, TGFB2, VPS37C

Column: 427_2023_709_MOESM4_ESM.xlsx-MITF_Targets_enrichment-Unnamed_70
Caption: goal, we first performed enrichment analyses on the lists of the known targets of **4**  Supplemental data file 4. GO analyses of TFs KLF4, MITF, NR3C1, and SOX2. (XLSX 2673 kb)
Genes (33): ADA, AGO3, AGO4, ARHGAP28, ARHGAP31, ARHGEF39, CAV1, CYTH1, DENND2A, DUSP1, EPS15L1, FASN, FIG4, FZD6, INCENP, LPIN3, MECOM, MME, NCOA3, NFATC4, NFKBIA, PCSK6, PKN2, PLEKHG2, PRDX1, PRR5, RAB4A, RAB8B, RGL1, SEC13, SMAD3, SPRY2, TF

Column: 427_2023_709_MOESM4_ESM.xlsx-MITF_Targets_enrichment-Unnamed_71
Caption: goal, we first performed enrichment analyses on the lists of the known targets of **4**  Supplemental data file 4. GO analyses of TFs KLF4, MITF, NR3C1, and SOX2. (XLSX 2673 kb)
Genes (32): ADAMTS17, AGO4, AP2A2, ARAP1, ARHGEF18, CAV1, CDC16, CDKN1B, DENND2D, DLC1, FOSB, GNG12, GSK3B, IDH1, IQSEC1, JAG1, LAMTOR1, LAMTOR5, LPIN1, MLST8, NCEH1, NCOA3, PIKFYVE, PPT1, PTRH2, RAB3IL1, RCAN1, RHOF, SSH1, STAM, TUBB, WASF3

Column: 427_2023_709_MOESM4_ESM.xlsx-MITF_Targets_enrichment-Unnamed_72
Caption: goal, we first performed enrichment analyses on the lists of the known targets of **4**  Supplemental data file 4. GO analyses of TFs KLF4, MITF, NR3C1, and SOX2. (XLSX 2673 kb)
Genes (32): ARHGAP26, ARL2BP, BTN3A2, CDC16, CDC42EP3, CDK6, CDKN1A, CITED2, CYP1A1, DHCR24, DUSP6, DYNLL1, EFNA3, EPS15L1, FGFBP3, FOS, ID1, LPIN2, MAPK3, MCAM, NFKB1, PKN1, PKN2, PPP2R5A, RAB5A, RHOF, SDF2L1, SEC13, SMURF1, ST3GAL4, SYNJ1, VPS37B

Column: 427_2023_709_MOESM4_ESM.xlsx-MITF_Targets_enrichment-Unnamed_73
Caption: goal, we first performed enrichment analyses on the lists of the known targets of **4**  Supplemental data file 4. GO analyses of TFs KLF4, MITF, NR3C1, and SOX2. (XLSX 2673 kb)
Genes (30): ARFGAP3, ARHGAP25, BCAR1, BMPR1B, CAV1, CBFA2T2, CDK4, CREBRF, CTSZ, DENND2A, DYNC1H1, DYNLL1, GAB2, ID1, JAK2, LPIN3, MAP3K11, MYO9B, NFKBIA, NR1D1, OGDH, PIGU, PKN1, RAPGEF1, SIAH2, SLC6A9, SREBF2, VAPA, VAV1, VPS11

Column: 427_2023_709_MOESM4_ESM.xlsx-MITF_Targets_enrichment-Unnamed_74
Caption: goal, we first performed enrichment analyses on the lists of the known targets of **4**  Supplemental data file 4. GO analyses of TFs KLF4, MITF, NR3C1, and SOX2. (XLSX 2673 kb)
Genes (28): ARFGAP1, ARHGAP24, ARHGAP26, ARHGEF9, CAV1, CDK6, CDKN1B, CREBRF, DUSP4, DUSP7, ETNK2, FXYD3, GNB2, HMOX1, HYOU1, IL24, ITPA, KIF6, NRG2, PPARD, RAB3IL1, SLC39A14, SLC7A5, STAM, SYNJ2, TCF7L2, TJP2, VAV1

Column: 427_2023_709_MOESM4_ESM.xlsx-MITF_Targets_enrichment-Unnamed_75
Caption: goal, we first performed enrichment analyses on the lists of the known targets of **4**  Supplemental data file 4. GO analyses of TFs KLF4, MITF, NR3C1, and SOX2. (XLSX 2673 kb)
Genes (27): ADA, ARFGAP2, ARHGAP23, ARHGEF3, ARHGEF9, BAIAP2, CDK4, CLTC, CTTN, DNM2, EIF2AK3, EPS15L1, GLB1, GNB1, HIP1, HYOU1, ITPKB, JUN, KANK1, MED13L, MYO5B, NOX5, NUP88, PPP2R5C, RAB33A, SMAD6, VAV3

Column: 427_2023_709_MOESM4_ESM.xlsx-MITF_Targets_enrichment-Unnamed_76
Caption: goal, we first performed enrichment analyses on the lists of the known targets of **4**  Supplemental data file 4. GO analyses of TFs KLF4, MITF, NR3C1, and SOX2. (XLSX 2673 kb)
Genes (26): AMACR, ARHGAP25, ATM, ATP6V0B, CTTN, DNM2, DNM3, DYNLL1, F5, GNB4, INCENP, ITGB3, LPCAT2, M6PR, MOCS2, NFATC2, NOX5, PCSK6, PKN3, PLCG1, SLC7A5, SMAD7, SP1, VANGL1, VAV1, WNK2

Column: 427_2023_709_MOESM4_ESM.xlsx-MITF_Targets_enrichment-Unnamed_77
Caption: goal, we first performed enrichment analyses on the lists of the known targets of **4**  Supplemental data file 4. GO analyses of TFs KLF4, MITF, NR3C1, and SOX2. (XLSX 2673 kb)
Genes (27): ANLN, ARHGAP24, ARHGEF9, ATG7, ATM, CALR, CDC42EP3, CLTC, CRYAA, CYB5R5, CYCS, DUSP3, EHD1, EPN2, GNB2, INCENP, KIF6, LITAF, PIGU, PNPLA3, PRRC2C, PSMA1, PTAFR, RAB33B, SYNJ1, TUBB4B, UGDH

Column: 427_2023_709_MOESM4_ESM.xlsx-MITF_Targets_enrichment-Unnamed_78
Caption: goal, we first performed enrichment analyses on the lists of the known targets of **4**  Supplemental data file 4. GO analyses of TFs KLF4, MITF, NR3C1, and SOX2. (XLSX 2673 kb)
Genes (27): ADORA2A, ARHGAP23, ARHGAP31, ARRB1, BAX, CALM1, CALR, CDC42EP3, CENPA, CTTN, DAB2, DNM3, FASN, GNB1, GPRC5B, LYST, MICAL2, NRG3, PI4KA, PIGT, RAB33A, RAPGEF1, RPS21, SPHK1, ST3GAL1, TUBB4A, UMPS

Column: 427_2023_709_MOESM4_ESM.xlsx-MITF_Targets_enrichment-Unnamed_79
Caption: goal, we first performed enrichment analyses on the lists of the known targets of **4**  Supplemental data file 4. GO analyses of TFs KLF4, MITF, NR3C1, and SOX2. (XLSX 2673 kb)
Genes (26): ARHGEF3, ASAH1, BCL2, CALM1, CHPT1, CYP1A1, DNMBP, EHD4, EPS15L1, F5, FBXL5, FSTL1, GAL, KIFC1, KIT, MEOX1, MTMR14, NFATC1, NFKB1, PIK3CB, RABEP1, RAPGEF1, RPS21, RPS24, ST3GAL3, VANGL1

Column: 427_2023_709_MOESM4_ESM.xlsx-MITF_Targets_enrichment-Unnamed_80
Caption: goal, we first performed enrichment analyses on the lists of the known targets of **4**  Supplemental data file 4. GO analyses of TFs KLF4, MITF, NR3C1, and SOX2. (XLSX 2673 kb)
Genes (26): AGAP5, ARHGAP31, ARHGEF3, CDKN1A, CHMP2B, DUSP16, EGFR, EXOC4, FOS, GNAS, HBEGF, HEXB, JAG2, MAPK12, MYOM2, PI4KA, PI4KB, RAB33B, RAPGEF1, RPS24, SLC20A1, SLC44A3, STAM, TAX1BP3, TFDP2, UBXN11

Column: 427_2023_709_MOESM4_ESM.xlsx-MITF_Targets_enrichment-Unnamed_81
Caption: goal, we first performed enrichment analyses on the lists of the known targets of **4**  Supplemental data file 4. GO analyses of TFs KLF4, MITF, NR3C1, and SOX2. (XLSX 2673 kb)
Genes (24): ARHGEF7, BBC3, CDKN1A, CDKN1B, CHMP3, CTTN, FGFR4, GAB2, GNB4, GPD1L, JUN, MAP3K11, MAPK13, MECP2, MYH9, ODC1, PI4KB, PIGP, PLIN3, PSMA7, SLC44A1, TAOK3, TBCA, USP13

Column: 427_2023_709_MOESM4_ESM.xlsx-MITF_Targets_enrichment-Unnamed_82
Caption: goal, we first performed enrichment analyses on the lists of the known targets of **4**  Supplemental data file 4. GO analyses of TFs KLF4, MITF, NR3C1, and SOX2. (XLSX 2673 kb)
Genes (26): ATIC, CDKN1B, CHMP6, CITED2, CLTC, CYCS, DLC1, DUSP6, EXOC2, FSTL3, HDAC2, HDAC5, KIFC1, LPIN1, NEDD9, NFKBIA, PICALM, PRDX6, QPRT, RAB5A, RBMS1, RGL1, RHOQ, RPL41, SPRED2, TAX1BP3

Column: 427_2023_709_MOESM4_ESM.xlsx-MITF_Targets_enrichment-Unnamed_83
Caption: goal, we first performed enrichment analyses on the lists of the known targets of **4**  Supplemental data file 4. GO analyses of TFs KLF4, MITF, NR3C1, and SOX2. (XLSX 2673 kb)
Genes (24): ABI1, ADK, ARHGEF7, CALM1, CAMK2D, CASP10, CDS2, CITED2, CLTA, EXOC4, JAG1, LPIN2, NFKB1, NOL3, NRAS, RAB7A, RALA, RHOQ, RPLP0, SEC22B, SHH, SNX18, VAV1, ZNF512B

Column: 427_2023_709_MOESM4_ESM.xlsx-MITF_Targets_enrichment-Unnamed_84
Caption: goal, we first performed enrichment analyses on the lists of the known targets of **4**  Supplemental data file 4. GO analyses of TFs KLF4, MITF, NR3C1, and SOX2. (XLSX 2673 kb)
Genes (24): ARPC3, DOCK4, DUSP7, FGFR4, GNLY, GPNMB, GPR15, HBEGF, HDAC2, KIAA1549, LPIN3, MED15, PDXK, PHLPP1, PKN2, PKN3, PLIN3, PNLIPRP2, PSMB4, QKI, RHOQ, RPLP0, SLC7A11, SRC

Column: 427_2023_709_MOESM4_ESM.xlsx-MITF_Targets_enrichment-Unnamed_85
Caption: goal, we first performed enrichment analyses on the lists of the known targets of **4**  Supplemental data file 4. GO analyses of TFs KLF4, MITF, NR3C1, and SOX2. (XLSX 2673 kb)
Genes (24): ABI1, ARHGAP8, CDS2, EXOC2, FZD4, GET3, IL7R, KIT, LAMA3, LAMTOR1, LIMD1, MED11, NFKBIA, PCSK6, PHLPP1, PSMB2, RAB7A, SLC44A3, SLC7A11, SPRED1, SRC, TIMP2, VPS4A, WAS

Column: 427_2023_709_MOESM4_ESM.xlsx-MITF_Targets_enrichment-Unnamed_86
Caption: goal, we first performed enrichment analyses on the lists of the known targets of **4**  Supplemental data file 4. GO analyses of TFs KLF4, MITF, NR3C1, and SOX2. (XLSX 2673 kb)
Genes (23): ADCY2, AP2A2, ASAP3, ASCL1, ATIC, BCL2L1, CCR6, DOCK3, FZD7, GLUD1, HAS2, HERPUD1, LIMD1, NBAS, NOXO1, PKN1, PKN3, PSMB3, RAPGEF1, RHOQ, SLC44A1, SRC, VPS41

Column: 427_2023_709_MOESM4_ESM.xlsx-MITF_Targets_enrichment-Unnamed_87
Caption: goal, we first performed enrichment analyses on the lists of the known targets of **4**  Supplemental data file 4. GO analyses of TFs KLF4, MITF, NR3C1, and SOX2. (XLSX 2673 kb)
Genes (23): ABCA4, ADCY2, ADD3, ARHGEF7, BCL2, CENPA, CHD9, CTSF, DOCK9, FGD1, HBEGF, HERPUD1, HEY1, MED13, NFE2L2, RCAN1, RPTOR, SC5D, SLC6A3, SNX32, SPOP, STX16, WAS

Column: 427_2023_709_MOESM4_ESM.xlsx-MITF_Targets_enrichment-Unnamed_88
Caption: goal, we first performed enrichment analyses on the lists of the known targets of **4**  Supplemental data file 4. GO analyses of TFs KLF4, MITF, NR3C1, and SOX2. (XLSX 2673 kb)
Genes (23): ALK, ASAP1, CYCS, DNAJB1, FGD1, FGD4, FZD6, HEXB, HEY2, JAK2, MAP1LC3B, MED10, MGAT1, NOXO1, NR4A1, PRKCSH, PRKX, RAB7A, RICTOR, RPTOR, SGK1, SLC67A1, USO1

Column: 427_2023_709_MOESM4_ESM.xlsx-MITF_Targets_enrichment-Unnamed_89
Caption: goal, we first performed enrichment analyses on the lists of the known targets of **4**  Supplemental data file 4. GO analyses of TFs KLF4, MITF, NR3C1, and SOX2. (XLSX 2673 kb)
Genes (23): ASAP2, ATP6V0C, CA12, CAMKK1, CIC, EGFR, EIF2AK3, FGD4, GSK3B, LDLRAP1, MAP1LC3B, MLST8, MTMR14, NBAS, NR4A3, NRAS, PLEKHM2, PSMB4, RASGRF2, SMPD1, STAT6, TRAK1, XPO1

Column: 427_2023_709_MOESM4_ESM.xlsx-MITF_Targets_enrichment-Unnamed_90
Caption: goal, we first performed enrichment analyses on the lists of the known targets of **4**  Supplemental data file 4. GO analyses of TFs KLF4, MITF, NR3C1, and SOX2. (XLSX 2673 kb)
Genes (22): ABLIM1, ARNT2, BAX, CDKN1A, CENPA, CLTC, CTSD, EGFR, ERLIN1, FGD5, FHL2, GGA2, HBEGF, MAPK1, MEF2D, MYO18A, PHGDH, SLC22A11, STX16, SYNJ1, TK2, XPO1

Column: 427_2023_709_MOESM4_ESM.xlsx-MITF_Targets_enrichment-Unnamed_91
Caption: goal, we first performed enrichment analyses on the lists of the known targets of **4**  Supplemental data file 4. GO analyses of TFs KLF4, MITF, NR3C1, and SOX2. (XLSX 2673 kb)
Genes (23): ARHGAP1, ATP6V0B, CDKN1B, CTSC, CYTH3, ERLIN2, FGD1, GGA1, GIPC1, LDLRAP1, LMNA, LRRFIP1, NDC1, PGRMC2, PHGDH, PKN1, PRKAG2, PSMA7, RICTOR, SVIL, USO1, YAP1, YKT6

Column: 427_2023_709_MOESM4_ESM.xlsx-MITF_Targets_enrichment-Unnamed_92
Caption: goal, we first performed enrichment analyses on the lists of the known targets of **4**  Supplemental data file 4. GO analyses of TFs KLF4, MITF, NR3C1, and SOX2. (XLSX 2673 kb)
Genes (23): ARHGEF10L, ASCL1, BCL2, CP, CUX1, CXCL8, DYNLRB1, EGFR, ENOPH1, JAK1, JAK2, LHFPL2, MAPK3, NCOA2, NDC1, PARD6B, PIK3CD, RNF2, SAMM50, SLC2A10, SPP1, STAT1, TRAK2

Column: 427_2023_709_MOESM4_ESM.xlsx-MITF_Targets_enrichment-Unnamed_93
Caption: goal, we first performed enrichment analyses on the lists of the known targets of **4**  Supplemental data file 4. GO analyses of TFs KLF4, MITF, NR3C1, and SOX2. (XLSX 2673 kb)
Genes (23): AGT, ATP6V0B, CALU, CTNNA1, CTSB, CYTH4, EGFR, ELOVL1, FGD4, GGA2, HSP90AA1, LINGO1, NCOA2, PIK3CB, PPFIBP1, PSMB4, RAB5A, SLIT3, STX6, TSC22D3, USP9X, WASL, WNT2B

Column: 427_2023_709_MOESM4_ESM.xlsx-MITF_Targets_enrichment-Unnamed_94
Caption: goal, we first performed enrichment analyses on the lists of the known targets of **4**  Supplemental data file 4. GO analyses of TFs KLF4, MITF, NR3C1, and SOX2. (XLSX 2673 kb)
Genes (23): ATP6V0B, CD58, DUSP4, ELOVL4, EMC3, FGD5, GGA1, LAMC3, MED15, MVB12B, NRAS, NTRK2, OSBPL11, PSMB2, SEC13, SKI, SLC2A12, SPIRE1, STX4, TCN2, TUBA8, VWF, WNT7B

Column: 427_2023_709_MOESM4_ESM.xlsx-MITF_Targets_enrichment-Unnamed_95
Caption: goal, we first performed enrichment analyses on the lists of the known targets of **4**  Supplemental data file 4. GO analyses of TFs KLF4, MITF, NR3C1, and SOX2. (XLSX 2673 kb)
Genes (22): ANO8, ARHGAP4, CD59, CTNNA1, CUX1, CYCS, EIF4B, ERBB3, FXYD3, HEYL, IL10, MVB12A, NCBP2, NCOA6, P2RY14, PGRMC2, PIK3C2B, SEC13, SLC2A1, SPHK1, STAT3, YKT6

Column: 427_2023_709_MOESM4_ESM.xlsx-MITF_Targets_enrichment-Unnamed_96
Caption: goal, we first performed enrichment analyses on the lists of the known targets of **4**  Supplemental data file 4. GO analyses of TFs KLF4, MITF, NR3C1, and SOX2. (XLSX 2673 kb)
Genes (22): ADA, ANO9, DENND2D, DYNC1I1, EPS15, FOS, HYOU1, KREMEN1, LRRC1, MAPK12, MED11, NCOA6, NFIA, NQO1, PGAM1, PIK3CD, RBBP4, RICTOR, SAMM50, STAT3, STX6, YKT6

Column: 427_2023_709_MOESM4_ESM.xlsx-MITF_Targets_enrichment-Unnamed_97
Caption: goal, we first performed enrichment analyses on the lists of the known targets of **4**  Supplemental data file 4. GO analyses of TFs KLF4, MITF, NR3C1, and SOX2. (XLSX 2673 kb)
Genes (22): AKAP12, ANO6, AXIN1, CTNNA1, CYTH1, DAB2IP, DUSP3, DYNLL1, EPS15, FOS, ITPK1, MAPK13, MED13, NFIB, PAK4, PIK3CB, SEC24A, STAT6, STX4, TNKS2, TPP1, TRMU

Column: 427_2023_709_MOESM4_ESM.xlsx-MITF_Targets_enrichment-Unnamed_98
Caption: goal, we first performed enrichment analyses on the lists of the known targets of **4**  Supplemental data file 4. GO analyses of TFs KLF4, MITF, NR3C1, and SOX2. (XLSX 2673 kb)
Genes (22): AGTRAP, AKAP13, ANO7, CALR, CD59, CDKN1A, DLC1, DYNC1I1, DYNLL1, ELOVL6, EMC3, FARP2, GDF15, GIT2, GM2A, LAMC1, MEF2D, PSMB3, RIT1, SCTR, SIRT1, SYK

Column: 427_2023_709_MOESM4_ESM.xlsx-MITF_Targets_enrichment-Unnamed_99
Caption: goal, we first performed enrichment analyses on the lists of the known targets of **4**  Supplemental data file 4. GO analyses of TFs KLF4, MITF, NR3C1, and SOX2. (XLSX 2673 kb)
Genes (21): ARFGEF2, BCAP31, CAMK4, DHX29, DUSP1, DYNC1H1, EPS15, FEM1B, GATAD2A, GLI1, MAPK1, MED27, PIGU, PPP2R5A, QPCT, SIN3B, SIRT1, SLC39A14, TERF2, TUBA1B, YKT6

Column: 427_2023_709_MOESM4_ESM.xlsx-MITF_Targets_enrichment-Unnamed_100
Caption: goal, we first performed enrichment analyses on the lists of the known targets of **4**  Supplemental data file 4. GO analyses of TFs KLF4, MITF, NR3C1, and SOX2. (XLSX 2673 kb)
Genes (21): BBC3, CAPZB, CDKN1B, DYNC1I1, EPS15, FARP1, GBF1, GSS, ITFG2, MED26, NRG2, RAB5A, RICTOR, SIN3A, SKI, SLC7A5, SORT1, STAT1, STK17B, TERF2, TSC22D3

Column: 427_2023_709_MOESM4_ESM.xlsx-MITF_Targets_enrichment-Unnamed_101
Caption: goal, we first performed enrichment analyses on the lists of the known targets of **4**  Supplemental data file 4. GO analyses of TFs KLF4, MITF, NR3C1, and SOX2. (XLSX 2673 kb)
Genes (20): ANO1, CAPZA2, CCNG1, DYNC1H1, DYNC1I1, ELL, FARSB, FYN, GAB2, GLI2, HEYL, ITFG2, KRT19, NCOR2, PAK4, PRSS16, SH3PXD2A, SNX18, SPTLC3, STAT3

Column: 427_2023_709_MOESM4_ESM.xlsx-MITF_Targets_enrichment-Unnamed_102
Caption: goal, we first performed enrichment analyses on the lists of the known targets of **4**  Supplemental data file 4. GO analyses of TFs KLF4, MITF, NR3C1, and SOX2. (XLSX 2673 kb)
Genes (21): ARPC1B, BCL2L1, CDK5R1, CENPH, CLCN5, DYNC1H1, FARP2, GIT2, IKBKB, IL16, ITPKB, KREMEN2, MCF2L, MED10, MTA3, NCOR2, PSMA1, SEC23IP, SLC7A7, SPG21, VEGFB

Column: 427_2023_709_MOESM4_ESM.xlsx-MITF_Targets_enrichment-Unnamed_103
Caption: goal, we first performed enrichment analyses on the lists of the known targets of **4**  Supplemental data file 4. GO analyses of TFs KLF4, MITF, NR3C1, and SOX2. (XLSX 2673 kb)
Genes (19): ABI1, BCAP31, CAPZA2, EIF4G1, FOS, GOLIM4, HEXB, MAPK3, MED25, NFIB, PPARA, PPP2R5C, PSMA1, SHH, SMPD1, SORT1, TAGAP, TAOK3, USP9X

Column: 427_2023_709_MOESM4_ESM.xlsx-MITF_Targets_enrichment-Unnamed_104
Caption: goal, we first performed enrichment analyses on the lists of the known targets of **4**  Supplemental data file 4. GO analyses of TFs KLF4, MITF, NR3C1, and SOX2. (XLSX 2673 kb)
Genes (20): ARF4, CAMK4, DUSP8, EFHD2, FABP6, FARP1, FOSB, GAB2, HEY1, LDLRAP1, NDE1, PEBP1, PLCB4, PPARA, RAB3GAP2, RPLP0, SLC7A8, SNX18, TKT, WWP2

Column: 427_2023_709_MOESM4_ESM.xlsx-MITF_Targets_enrichment-Unnamed_105
Caption: goal, we first performed enrichment analyses on the lists of the known targets of **4**  Supplemental data file 4. GO analyses of TFs KLF4, MITF, NR3C1, and SOX2. (XLSX 2673 kb)
Genes (20): BDH1, BTN3A2, CLTC, COPG1, DEPDC5, DLC1, DUSP9, DYNC1H1, GATAD2A, GSK3B, HNMT, MECOM, PKN2, PSMC4, SEC23IP, SLCO4A1, TEAD1, TKT, WDR6, WWP2

Column: 427_2023_709_MOESM4_ESM.xlsx-MITF_Targets_enrichment-Unnamed_106
Caption: goal, we first performed enrichment analyses on the lists of the known targets of **4**  Supplemental data file 4. GO analyses of TFs KLF4, MITF, NR3C1, and SOX2. (XLSX 2673 kb)
Genes (20): ATP6V0C, CARM1, CDH5, CENPM, CLTA, DEPDC5, DLC1, DUSP6, DUSP8, FLOT2, GIT2, HEY2, JMJD7-PLA2G4B, LBR, MYO9B, NRP2, PKN1, RNF146, SCARB2, SLC29A1

Column: 427_2023_709_MOESM4_ESM.xlsx-MITF_Targets_enrichment-Unnamed_107
Caption: goal, we first performed enrichment analyses on the lists of the known targets of **4**  Supplemental data file 4. GO analyses of TFs KLF4, MITF, NR3C1, and SOX2. (XLSX 2673 kb)
Genes (20): ABCD1, ADM, ATP6V0C, CAPZA2, CDH4, CDK5R1, CENPH, COX5A, CXCL8, DPYD, FOSB, JAK2, JOSD1, LBR, MICU1, PKN2, RAB3A, USP9X, VAPA, VAV1

Column: 427_2023_709_MOESM4_ESM.xlsx-MITF_Targets_enrichment-Unnamed_108
Caption: goal, we first performed enrichment analyses on the lists of the known targets of **4**  Supplemental data file 4. GO analyses of TFs KLF4, MITF, NR3C1, and SOX2. (XLSX 2673 kb)
Genes (20): BAX, CHST1, COX5A, DUSP7, GOLIM4, HMGN4, HOXC13, IRS1, ITGB5, JAK1, NDE1, PKN1, PLEKHG3, PPRC1, PSMA7, PSMC4, RAB3GAP2, SGK1, TAOK3, TEAD4
